Paper: PMC10958889
Source: Rummagene, which extracts columns of genes from supplementary tables. Genes are given as human symbols even where the study used another organism, and not in the table's order.

Column: 12943_2024_1975_MOESM1_ESM.docx-0-Gene_names
Genes (15): LDHA, HSP90AB1, LRPPRC, HSPA5, TUBB4B, CCT2, TUBB2B, GLUD1, TUFM, ALKBH5, SETDB1, HSPD1, YTHDF2, HSP90AA1, FASN
